Gene lists read by software from the paper's tables and supplementary files (Rummagene). Names were converted to human gene symbols, whatever the organism studied; row order is not kept.

Genes (44): ADCY1, ADGRV1, CABP2, CLCN7, CLDN14, CLIC5, COL1A2, COL4A4, COL9A1, DIAPH1, ELMOD3, EYA1, FGFR3, GJB2, KARS1, LAMA3, LHX3, LRP2, MAN2B1, MANBA, MEGF8, MYO15A, MYO3A, OSBPL2, OTOG, OTOGL, PCDH15, PDZD7, PEX5, PNPT1, RIPOR2, SALL4, SLITRK6, SUCLA2, TCIRG1, TECTA, TMIE, TRIOBP, TSPEAR, TYR, USH2A, WAC, WFS1, WHRN
Column: Data_Sheet_1.docx-0-Gene
Caption: 415 hearing loss–related genes was performed by targeted NGS in 12 probands excluding HL6 (**Supplementary Table 1**)  Click here for additional data file

Genes (6): ADGRV1, CDH23, MYO15A, STRC, TMC1, USH2A
Column: fneur-13-1048218.pdf-2-Gene

Paper: PMC9728030
